Paper: PMC6604027
Source: Rummagene, which extracts columns of genes from supplementary tables. Genes are given as human symbols even where the study used another organism, and not in the table's order.

Column: ijerph-16-02013.nxml--Relationship_between_Variables
Caption: Second, the structural equation model (SEM) for university students from Romania (Figure 3 and **Table 2**)  Regression weights for university students from RomaniaEstimateFFPACLEIIRPMURMREC
Genes (6): SERPINB1 NR3C2 UCN2 QPCT PRB1 INSR
